Paper: PMC8586366
Source: Rummagene, which extracts columns of genes from supplementary tables. Genes are given as human symbols even where the study used another organism, and not in the table's order.

Column: 41598_2021_1037_MOESM1_ESM.docx-1-Assignment
Caption: no change in the emmision peak even at high concentration of 4g (Supplementary Fig. **S3**)  Supplementary Information
Genes (7): AQP1, C6, C9, C7, C2, C5, C3
